Paper: PMC10618734 (part 1 of 2)
Gene lists read by software from the paper's tables and supplementary files (Rummagene). Names were converted to human gene symbols, whatever the organism studied; row order is not kept.

Column: mct-23-0303_supplementary_table_s4_suppst4.xlsx-Veh_vs_JQ1_425-id
Caption: Genes differentially expressed in CD45+ leukocytes  Click here for additional data file
Genes (383): ABCC9 ABCG1 ABLIM1 ACAP1 ACKR1 ACP5 ADAMTS4 ADCY3 ADCY4 ADGRF5 AFF1 AFF3 AKAP12 AMBRA1 ANKHD1 ANKRD13B APBB1 AQP1 ARAP2 ARG1 ARHGEF18 ARID1B ARL11 ATP10D ATP2A3 ATP6V0D2 ATP6V1G1 AVL9 AVPI1 BANK1 BCL11B BCL6B BDH2 BIRC5 BLK BRD2 BTLA C3 C4B CALCR CAMK1 CAMK4 CAMSAP2 CARD11 CARMIL2 CARNS1 CAV2 CBLB CCDC3 CCDC88C CCL3 CCNO CCR2 CCR7 CD109 CD19 CD2 CD22 CD247 CD27 CD276 CD28 CD3D CD3E CD4 CD5 CD55 CD6 CD63 CD74 CD79A CD79B CDC20 CENPO CEP170B CHST15 CIITA CIRBP COL4A1 COL4A2 COL6A3 COL7A1 CR2 CREM CRIM1 CTLA4 CTTN CXCR5 CYFIP2 CYP2S1 CYTIP DCSTAMP DENND5B DGKA DHX9 DIP2B DNAH8 DPEP2 DTX1 DUSP10 DYNC2I1 EBF1 ECM1 EGLN1 EHD3 EIF2AK3 ELL3 EMILIN1 ENO3 EP300 EPB41 EREG ESAM ETS1 ETV3 FAAH FABP4 FAM107B FAM43A FBLIM1 FCHO1 FCMR FCRLA FCRLB FDPS FLT1 FLT4 FOXO1 FOXS1 FRAT1 FRAT2 FRYL FSTL1 FUS GADD45A GASK1B GIGYF1 GIMAP1 GIMAP4 GIMAP6 GIMAP8 GNGT2 GNL3L GPNMB GRAMD2B GRAP2 GTF2H2 HEG1 HELZ HFE HID1 HIP1R HMGA2 HPX HS3ST1 HS3ST3B1 HSPA1A HSPA1B HSPB1 HSPB7 HSPH1 HTRA3 ICOS IFIT3 IGFBP3 IKZF3 IL21R IL2RB IL33R IL6ST IL7 IP6K1 IPO11 IRF4 ITK ITPR1 JAKMIP1 JDP2 JMY KCTD12 KHNYN KIFC2 KIT KMT2D LAMC2 LAT LAX1 LAYN LCK LDHB LEF1 LHX6 LMBR1L LMNA LMTK2 LRFN4 LRRC32 LTB LY75 MADD MAP3K1 MAP4K2 MATK MCAM MCEMP1 MGP MIDEAS MLXIP MS4A1 MS4A7 MST1R MT3 MTMR11 MYH11 MYLIP MYO1B NABP1 NEDD9 NFATC1 NFATC3 NID1 NOSTRIN NOTCH1 NOTCH2 NOTCH3 NR2F1 NR4A2 NUDT22 NUMA1 NUP153 NUP210 OAS2 OCSTAMP OIT3 OLFM1 OLFML3 OSCAR P2RY10 P2RY12 PBK PCDH1 PDCD4 PDE3A PDE7A PDGFA PEAR1 PECAM1 PHACTR1 PHETA1 PHYHD1 PIK3CD PIKFYVE PIM2 PIMREG PKN3 PLCG1 PLCXD2 PLEKHF1 PLK1 PLPP5 PLVAP PMEPA1 PML POLR2A POU2AF1 POU6F1 PPP1R13B PPP1R16B PRDM2 PRF1 PRKCE PRKCQ PRKD2 PRKG2 PSTPIP1 PTGS1 PTPRB PTPRCAP RAB3GAP1 RALGPS2 RAPGEF4 RAPGEF6 RASGRP2 RCAN1 RETREG3 RFLNB RGS16 RGS5 RHOBTB2 RIPOR2 RNF125 RUFY4 S1PR1 S1PR4 SATB1 SCD SCML4 SEC16A SELE SELP SEMA3G SERPINB8 SERPINE2 SERPING1 SERPINI1 SH2D2A SIDT1 SIDT2 SKAP1 SLAIN1 SLC16A7 SLC27A1 SLC29A1 SLC37A2 SLC39A13 SLC45A3 SLC7A2 SLCO2B1 SLCO3A1 SLF2 SMC6 SMCHD1 SNX10 SORL1 SOS1 SPIB SPRY1 SPTAN1 SPTBN1 SRCAP SRPK3 SSH2 STAT4 STAT5A STAT5B STC1 SYNGR1 TAOK2 TBC1D10C TBX3 TCF7 TDRP TFEC TGFB2 THBD THY1 TIE1 TIMP3 TMC8 TMEM106A TMEM119 TMEM252 TMEM37 TMEM64 TNC TNFRSF13C TNIK TNRC6C TOX TRAF4 TREM2 TRIB2 TSC22D1 TSPAN13 TSPAN15 TSPAN32 TUT4 TXK UBE2C UBR2 UGCG ULK1 USP38 USP9X VEGFB VIPR1 VPS37B ZAP70 ZC3H4 ZC3HAV1 ZEB1 ZSWIM8 ZYG11B

Column: mct-23-0303_supplementary_table_s4_suppst4.xlsx-Veh_vs_JQ1_Pac_799-id
Caption: Genes differentially expressed in CD45+ leukocytes  Click here for additional data file
Genes (721): ABCC10 ABCG1 ABI3 ACE ACER2 ACKR1 ACKR5 ACSBG1 ACTA2 ADAMTS1 ADAMTS2 ADAMTS4 ADAMTS9 ADAMTSL4 ADAP1 ADCY4 ADD3 ADGRF5 ADGRG1 ADGRG5 ADGRL4 ADORA2B ADPGK ADSS1 AFF1 AHI1 AIF1 AKAP12 ALOX15 ANGPT2 ANGPTL4 ANKHD1 ANKIB1 ANO1 AP5S1 APBB1 APCDD1 APLN APLNR APLP1 APLP2 APOLD1 AQP1 ARC ARG1 ARHGAP22 ARHGAP24 ARHGAP29 ARHGEF12 ARHGEF15 ARHGEF40 ARL11 AS3MT ASPH ATF3 ATP10D ATP1B2 ATP6V0D2 ATP7A ATP8B1 AURKB AVL9 AVPI1 B3GNT8 BCAM BCAR3 BCAT2 BCL2L11 BCL6B BCR BDH1 BDH2 BGN BIRC5 BLNK BLVRB BMP2 BRD2 BTBD19 BTBD3 BUB1B C1D C1QTNF1 C1RL C3 CALCR CAPG CARHSP1 CASS4 CASTOR1 CAV2 CAVIN1 CCDC3 CCHCR1 CCL3 CCL4 CCL8 CCNA2 CCNB1 CCNB2 CCNO CCR2 CCR5 CCRL2 CD101 CD109 CD163 CD164 CD177 CD207 CD244 CD248 CD300LF CD300LG CD320 CD33 CD34 CD72 CDC20 CDCA3 CDCA8 CDH13 CDH2 CDH5 CDK1 CDKN3 CDR2L CEBPD CEMIP2 CENPA CENPF CENPW CEP55 CERS6 CFP CHCHD7 CHST15 CIAO2A CIMIP2A CIT CKAP2L CKAP4 CKS1B CLDN5 CLEC12A CLEC14A CLEC6A CLEC7A CLIC4 CLTC CLU CNN3 COL14A1 COL18A1 COL1A1 COL3A1 COL4A1 COL4A2 COL5A2 COL5A3 COL6A1 COL6A3 COL7A1 COXFA4L2 CPT1A CPXM2 CREG1 CRIM1 CRISPLD2 CSF3R CSPG4 CST7 CTNNB1 CTNND1 CTR9 CTSE CTSK CXCL1 CXCL12 CXCL14 CYGB CYP1B1 CYP2S1 CYP4B1 CYRIA CYSLTR1 DAG1 DCSTAMP DCUN1D4 DENND1C DES DHCR24 DHX9 DLGAP5 DLL4 DMAP1 DMKN DOCK9 DOK2 DOK3 DPEP2 DUSP9 DYNC2I1 DYNLT2B DYSF E2F2 EBF2 EBI3 ECE1 ECH1 ECM1 EDNRB EFNB2 EGFL7 EGLN1 EGR1 EHD3 EMCN ENG ENO3 ENPEP ENTPD5 EPAS1 EPSTI1 EREG ESAM ESCO2 ESM1 ETS1 ETV3 F10 F11R FABP4 FADS2 FAM110A FAM43A FARS2 FBLN2 FBLN5 FBN1 FCGR1A FCGRT FCRLB FDFT1 FDPS FGD5 FGR FLOT1 FLT1 FLT4 FNDC3B FPR2 FSTL1 FTL G0S2 GADD45A GALNT18 GAS1 GASK1B GATM GBP2 GBP5 GBP6 GCLC GDF15 GDF3 GJA4 GJA5 GJB4 GJC1 GK GLS GMFG GNA11 GNAI1 GNGT2 GNL3L GPC4 GPIHBP1 GPNMB GPR146 GPR155 GPR183 GPR34 GPR35 GPR84 GPSM3 GPX1 GRK3 GTF2H2 GUCY1A1 H1-4 H1-5 H4C9 HABP4 HAVCR2 HDC HDGF HEG1 HEXIM1 HEYL HFE HID1 HMGA2 HMGB2 HMMR HMOX1 HOPX HP HPGDS HPSE HSPA1B HSPA2 HSPB1 HSPB7 HSPG2 HSPH1 HTR2B HTRA3 HVCN1 IDH1 IER5L IFI27 IFI44 IFIT3 IFITM1 IGFBP3 IGFBP7 IL18 IL18RAP IL1R2 IL6ST IL7R IMPACT INHBB INPP4A IPMK IQGAP3 IRAG2 IRGM ITGA1 ITGA7 ITGA9 ITPR1 ITSN1 JAM2 JAML KCNE3 KCNE4 KCNJ2 KCNJ8 KCNN4 KCTD12 KDR KIF20A KIF22 KIF2C KIF4A KLC4 KLHL6 KRT19 KRT20 KRT80 LAMA4 LAMB2 LAT2 LATS2 LDB2 LDHB LHFPL6 LMNA LMNB1 LOXL2 LRRC32 LSP1 LSR LST1 LTB4R LY86 LYVE1 MAP4K1 MAT2A MATK MCAM MCEMP1 MECOM MED12L MERTK MEST MFGE8 MGLL MICAL1 MICALL2 MILR1 MMP15 MMP19 MMP8 MMRN2 MPP2 MPZL1 MRPL51 MS4A4A MS4A7 MSMO1 MST1R MT3 MTMR11 MYCT1 MYH11 MYL9 MYLIP MYLK MYO1G N4BP3 NABP1 NAPSA NAV2 NDUFB7 NEDD4 NEDD9 NEK2 NETO2 NFATC1 NFKBIZ NGF NHERF2 NID1 NID2 NOS3 NOSTRIN NOTCH1 NOTCH2 NOTCH3 NPDC1 NR4A2 NRARP NSD2 NT5DC2 NT5E NTPCR NTRK2 NUDT22 NUF2 NUFIP2 NUP37 NUSAP1 OAS2 OAS3 OAZ2 OCEL1 OCSTAMP OIT3 OLFM1 OLFML3 OSCAR OSMR P2RY12 P2RY13 PALMD PARVA PARVG PBK PCDH1 PCYOX1 PDE3A PDGFD PDGFRB PDLIM1 PEAR1 PECAM1 PEG3 PER1 PER2 PGAP1 PHETA1 PHYHD1 PID1 PIKFYVE PILRA PIM2 PIMREG PIWIL2 PKD1 PKIG PKN3 PLAC8 PLCB2 PLD4 PLEK PLEKHF1 PLEKHO1 PLET1 PLK1 PLK2 PLP2 PLPP3 PLPP5 PLVAP PMEPA1 PMF1 PMP22 PODXL POLR2B POSTN PPBP PPCDC PPFIA4 PPIC PPM1J PPM1L PPP1R13B PPP1R14A PPP1R14B PRAM1 PRC1 PRDX1 PRELP PREX2 PRG4 PRKAR2B PROCR PRSS23 PSTPIP1 PTK2 PTPN22 PTPRB PTPRF PTPRJ PTPRM PTPRO PTTG1 PTTG1IP PXDN PYHIN1 RAB44 RAB7B RABGAP1 RACGAP1 RAMP2 RASIP1 RBP7 RCC2 RDH12 RETREG1 RGS16 RGS18 RGS4 RGS5 RHOJ RHOU RHOV RIPK1 RIPK2 RNASE4 RND1 RNF125 ROBO4 RTN4RL2 RTP4 RUFY1 RUFY4 RUNX3 S100A8 S100A9 S1PR1 S1PR3 SACK1F SAMD10 SAMHD1 SCIMP SDC4 SELE SELENOP SELL SELP SELPLG SEMA3F SEMA3G SEMA4A SEMA4D SEMA6A SEMA6D SEMA7A SERF1A SERPINB8 SERPINE2 SERPING1 SERPINH1 SERPINI1 SHKBP1 SLA SLAMF7 SLAMF9 SLC12A2 SLC13A3 SLC16A7 SLC27A1 SLC29A1 SLC2A3 SLC2A4 SLC2A6 SLC37A2 SLC38A2 SLC7A7 SLC9B2 SLCO2A1 SLCO2B1 SLCO3A1 SLIT3 SNX10 SORBS1 SORBS2 SOX13 SOX17 SOX18 SOX7 SPARC SPARCL1 SPC24 SPRY1 SPRY4 SPTAN1 SPTBN1 SRCAP SRXN1 ST8SIA4 STARD5 STAT1 STC1 STING1 STMN1 STXBP1 SULF1 SULF2 SUSD6 SYNGR1 SYNJ2 TACC3 TAGAP TAGLN TANC1 TAOK2 TARM1 TBX2 TBX3 TEK TFPI2 TFRC TGFBI THBD THBS2 THY1 TIE1 TIMP3 TINAGL1 TK1 TLR7 TM4SF1 TM4SF19 TMEM106A TMEM119 TMEM132A TMEM140 TMEM147 TMEM252 TMEM37 TMEM47 TMEM9 TMPO TNC TNFRSF21 TNFSF12 TNNI2 TNS1 TOB1 TOMM40L TOP2A TOR2A TPX2 TRAK2 TRARG1 TREM2 TRPM4 TRPV2 TSPAN12 TSPAN18 TSPAN5 TSPAN7 TSPAN9 TUBA1A TUBA1C TUBA4A TUBB2A TUBB4A TUBB4B TXNDC16 TXNRD1 UBA7 UBD UBE2C ULK1 UNC13D UROS USP18 USP2 VASN VCAN VCL VSIG4 VSTM4 VWA1 WDR7 WWTR1 XAF1 YES1 ZBTB32 ZCCHC24 ZCWPW1 ZMYND15 ZMYND8 ZNF423

Column: mct-23-0303_supplementary_table_s4_suppst4.xlsx-Veh_vs_JQ1_anti-PD-L1_156-id
Caption: Genes differentially expressed in CD45+ leukocytes  Click here for additional data file
Genes (145): ACP5 ADCY3 AFF1 ALOX15 ANKRD2 ANTXR2 APBB1 AREG ARG2 ATP6V0D2 AURKA AXL BCAR3 BCL2L11 BDH2 BMP2 BUB1B C4B CADM1 CARHSP1 CCL2 CCL24 CCL3 CCL7 CCL8 CCNO CCR2 CCRL2 CD109 CD163 CD177 CD24 CD300LD CD81 CDC20 CENPB CENPF CLEC10A CLEC12A COQ8A CPQ CSF2RB CSF3 CSPG4 CTSK CTSL CTTN CXCL1 CYP2S1 CYTIP DCSTAMP DMKN DTX1 DUSP14 DYNC2I1 EDNRB ELN EREG ESAM ETS2 F10 FAM20A FAM43A FAT1 FBLN5 FCGRT GADD45A GAS6 GASK1B GDA HBEGF HDC HMGA2 HMOX1 HSPA1B HSPB1 HSPB7 HSPH1 KBTBD11 KCNN4 KCTD12 LCN2 LDHB LRG1 LTBP1 LTC4S LYVE1 MARCKSL1 MCAM MMP9 MRC1 MT3 MYO1B NFATC1 NFIB NPL NR4A2 NUDT22 OASL OCSTAMP OLFML3 OSCAR PF4 PGAP6 PHETA1 PLEKHF1 PLVAP PMEPA1 POSTN PRG4 PTGS2 RGS5 RSAD2 RUFY4 S1PR1 SACK1F SELE SELENOP SEMA3A SERPINB2 SFN SGMS2 SLC27A1 SLC45A3 SLC9A9 SLC9B2 SNX10 SPARCL1 SPRY1 STEAP4 SYT15 TGFB2 TGM2 THBD THBS1 TIMP1 TM4SF19 TMEM119 TMEM86A TNFAIP2 TSC22D1 TSPAN5 UBE2C VCAN VSIG4

Column: mct-23-0303_supplementary_table_s4_suppst4.xlsx-Veh_vs_Triple_Combination_130-id
Caption: Genes differentially expressed in CD45+ leukocytes  Click here for additional data file
Genes (141): ACKR1 ACP5 ADAMTS1 ADAMTS2 ADAMTS4 ADAMTSL4 ADCY3 ADCY4 ALOX15 ANKRD13B APBB1 ARHGEF40 ATP6V0D2 AVPI1 BDH1 BDH2 C4B CALCR CCDC3 CCND2 CCR2 CD109 CD19 CD248 CD276 CD79A CDK5R1 COL16A1 COL1A1 COL4A1 COL4A2 COL7A1 CR2 CSPG4 CTHRC1 CYP2S1 CYP4B1 CYRIA DHCR24 DLL4 DTX1 DYNC2I1 ECM1 ENO3 EREG ESAM ESM1 ESYT3 FABP4 FBLIM1 FBLN5 FCMR FGFR1 FGL2 FLT1 FMNL1 FOSB FSTL1 GASK1B GBP4 GIMAP6 GJA5 GPR34 HEYL HMGA2 HSPB1 HSPB7 HTRA3 IGF2BP1 IGFBP3 IKZF3 IRGM IRX5 ITK JAM2 KBTBD11 KCNE4 KRT80 LUC7L2 MATK MCAM MICALL2 MS4A1 MST1R MT3 MTMR11 MYH11 MYL9 MYO1B MYO1D NABP1 NDST1 NFATC1 NID1 NOTUM NR2F1 OAF OCSTAMP OLFML3 OSCAR P2RY10 PADI4 PECAM1 PER1 PHETA1 PHYHD1 PIM2 PKN3 PLBD1 PLEKHF1 PLVAP PLXND1 POSTN PRG4 PSTPIP1 PTGFRN PTPRS RGS5 RHOU RNF125 RUFY4 S100A4 SATB1 SELE SELP SEMA3A SERPINE2 SERPING1 SERPINI1 SLC27A1 SLC9B2 SLCO2B1 SPARCL1 SPRY1 STAT1 STC1 TBKBP1 TGFB2 TIMP3 TSC22D1 TTYH3

Column: mct-23-0303_supplementary_table_s4_suppst4.xlsx-DEGs_by_clusters-DEGs_of_each_cluster_in_Fgure_4D_red_upregulated_blue_downregulated
Caption: Genes differentially expressed in CD45+ leukocytes  Click here for additional data file
Genes (27): APBB1 ATP6V0D2 BDH2 CCR2 CD109 CYP2S1 DYNC2I1 EREG ESAM GASK1B HMGA2 HSPB1 HSPB7 MCAM MT3 NFATC1 OCSTAMP OLFML3 OSCAR PHETA1 PLEKHF1 PLVAP RGS5 RUFY4 SELE SLC27A1 SPRY1

Column: mct-23-0303_supplementary_table_s4_suppst4.xlsx-DEGs_by_clusters-Unnamed_1
Caption: Genes differentially expressed in CD45+ leukocytes  Click here for additional data file
Genes (81): ABCG1 ADGRF5 AKAP12 ANKHD1 AQP1 ARG1 ARL11 ATP10D AVL9 BCL6B BIRC5 BRD2 C3 CAV2 CHST15 COL6A3 CRIM1 DHX9 DPEP2 EGLN1 EHD3 ETS1 ETV3 FCRLB FDPS FLT4 GNGT2 GNL3L GPNMB GTF2H2 HEG1 HFE HID1 IFIT3 IL6ST ITPR1 LMNA LRRC32 MCEMP1 MS4A7 MYLIP NEDD9 NOSTRIN NOTCH1 NOTCH2 NOTCH3 OAS2 OIT3 OLFM1 P2RY12 PBK PCDH1 PDE3A PEAR1 PIKFYVE PIMREG PLK1 PLPP5 PPP1R13B PTPRB RGS16 SEMA3G SERPINB8 SLC16A7 SLC29A1 SLC37A2 SLCO3A1 SPTAN1 SPTBN1 SRCAP SYNGR1 TAOK2 TBX3 THY1 TIE1 TMEM106A TMEM252 TMEM37 TNC TREM2 ULK1

Column: mct-23-0303_supplementary_table_s4_suppst4.xlsx-DEGs_by_clusters-Unnamed_2
Caption: Genes differentially expressed in CD45+ leukocytes  Click here for additional data file
Genes (197): ABCC9 ABLIM1 ACAP1 AFF3 AMBRA1 ARAP2 ARHGEF18 ARID1B ATP2A3 ATP6V1G1 BANK1 BCL11B BLK BTLA CAMK1 CAMK4 CAMSAP2 CARD11 CARMIL2 CARNS1 CBLB CCDC88C CCR7 CD2 CD22 CD247 CD27 CD28 CD3D CD3E CD4 CD5 CD55 CD6 CD63 CD74 CD79B CENPO CEP170B CIITA CIRBP CREM CTLA4 CXCR5 CYFIP2 DENND5B DGKA DIP2B DNAH8 DUSP10 EBF1 EIF2AK3 ELL3 EMILIN1 EP300 EPB41 FAAH FAM107B FCHO1 FCRLA FOXO1 FOXS1 FRAT1 FRAT2 FRYL FUS GIGYF1 GIMAP1 GIMAP4 GIMAP8 GRAMD2B GRAP2 HELZ HIP1R HPX HS3ST1 HS3ST3B1 HSPA1A ICOS IL21R IL2RB IL33R IL7 IP6K1 IPO11 IRF4 JAKMIP1 JDP2 JMY KHNYN KIFC2 KIT KMT2D LAMC2 LAT LAX1 LAYN LCK LEF1 LHX6 LMBR1L LMTK2 LRFN4 LTB LY75 MADD MAP3K1 MAP4K2 MGP MIDEAS MLXIP NFATC3 NUMA1 NUP153 NUP210 PDCD4 PDE7A PDGFA PHACTR1 PIK3CD PLCG1 PLCXD2 PML POLR2A POU2AF1 POU6F1 PPP1R16B PRDM2 PRF1 PRKCE PRKCQ PRKD2 PRKG2 PTGS1 PTPRCAP RAB3GAP1 RALGPS2 RAPGEF4 RAPGEF6 RASGRP2 RCAN1 RETREG3 RFLNB RHOBTB2 RIPOR2 S1PR4 SCD SCML4 SEC16A SH2D2A SIDT1 SIDT2 SKAP1 SLAIN1 SLC39A13 SLC7A2 SLF2 SMC6 SMCHD1 SORL1 SOS1 SPIB SRPK3 SSH2 STAT4 STAT5A STAT5B TBC1D10C TCF7 TDRP TFEC TMC8 TMEM64 TNFRSF13C TNIK TNRC6C TOX TRAF4 TRIB2 TSPAN13 TSPAN15 TSPAN32 TUT4 TXK UBR2 UGCG USP38 USP9X VEGFB VIPR1 VPS37B ZAP70 ZC3H4 ZC3HAV1 ZEB1 ZSWIM8 ZYG11B

Column: mct-23-0303_supplementary_table_s4_suppst4.xlsx-DEGs_by_clusters-Unnamed_3
Caption: Genes differentially expressed in CD45+ leukocytes  Click here for additional data file
Genes (507): ABCC10 ABI3 ACE ACER2 ACKR5 ACSBG1 ACTA2 ADAMTS9 ADAP1 ADD3 ADGRG1 ADGRG5 ADGRL4 ADORA2B ADPGK ADSS1 AHI1 AIF1 ANGPT2 ANGPTL4 ANKIB1 ANO1 AP5S1 APCDD1 APLN APLNR APLP1 APLP2 APOLD1 ARC ARHGAP22 ARHGAP24 ARHGAP29 ARHGEF12 ARHGEF15 AS3MT ASPH ATF3 ATP1B2 ATP7A ATP8B1 AURKB B3GNT8 BCAM BCAT2 BCR BGN BLNK BLVRB BTBD19 BTBD3 C1D C1QTNF1 C1RL CAPG CASS4 CASTOR1 CAVIN1 CCHCR1 CCL4 CCNA2 CCNB1 CCNB2 CCR5 CD101 CD164 CD177 CD207 CD244 CD300LF CD300LG CD320 CD33 CD34 CD72 CDCA3 CDCA8 CDH13 CDH2 CDH5 CDK1 CDKN3 CDR2L CEBPD CEMIP2 CENPA CENPW CEP55 CERS6 CFP CHCHD7 CIAO2A CIMIP2A CIT CKAP2L CKAP4 CKS1B CLDN5 CLEC14A CLEC6A CLEC7A CLIC4 CLTC CLU CNN3 COL14A1 COL18A1 COL1A1 COL3A1 COL5A2 COL5A3 COL6A1 COXFA4L2 CPT1A CPXM2 CREG1 CRISPLD2 CSF3R CST7 CTNNB1 CTNND1 CTR9 CTSE CXCL12 CXCL14 CYGB CYP1B1 CYSLTR1 DAG1 DCUN1D4 DENND1C DES DLGAP5 DMAP1 DMKN DOCK9 DOK2 DOK3 DUSP9 DYNLT2B DYSF E2F2 EBF2 EBI3 ECE1 ECH1 EFNB2 EGFL7 EGR1 EMCN ENG ENPEP ENTPD5 EPAS1 EPSTI1 ESCO2 F10 F11R FADS2 FAM110A FARS2 FBLN2 FBN1 FCGR1A FDFT1 FGD5 FGR FLOT1 FNDC3B FPR2 FTL G0S2 GALNT18 GAS1 GATM GBP2 GBP5 GBP6 GCLC GDF15 GDF3 GJA4 GJB4 GJC1 GK GLS GMFG GNA11 GNAI1 GPC4 GPIHBP1 GPR146 GPR155 GPR183 GPR35 GPR84 GPSM3 GPX1 GRK3 GUCY1A1 H1-4 H1-5 H4C9 HABP4 HAVCR2 HDC HDGF HEXIM1 HMGB2 HMMR HOPX HP HPGDS HPSE HSPA2 HSPG2 HTR2B HVCN1 IDH1 IER5L IFI27 IFI44 IFITM1 IGFBP7 IL18 IL18RAP IL1R2 IL7R IMPACT INHBB INPP4A IPMK IQGAP3 IRAG2 ITGA1 ITGA7 ITGA9 ITSN1 JAML KCNE3 KCNJ2 KCNJ8 KDR KIF20A KIF22 KIF2C KIF4A KLC4 KLHL6 KRT19 KRT20 LAMA4 LAMB2 LAT2 LATS2 LDB2 LHFPL6 LMNB1 LOXL2 LSP1 LSR LST1 LTB4R LY86 MAP4K1 MAT2A MECOM MED12L MERTK MEST MFGE8 MGLL MICAL1 MILR1 MMP15 MMP19 MMP8 MMRN2 MPP2 MPZL1 MRPL51 MS4A4A MSMO1 MYCT1 MYLK MYO1G N4BP3 NAPSA NAV2 NDUFB7 NEDD4 NEK2 NETO2 NFKBIZ NGF NHERF2 NID2 NOS3 NPDC1 NRARP NSD2 NT5DC2 NT5E NTPCR NTRK2 NUF2 NUFIP2 NUP37 NUSAP1 OAS3 OAZ2 OCEL1 OSMR P2RY13 PALMD PARVA PARVG PCYOX1 PDGFD PDGFRB PDLIM1 PEG3 PER2 PGAP1 PID1 PILRA PIWIL2 PKD1 PKIG PLAC8 PLCB2 PLD4 PLEK PLEKHO1 PLET1 PLK2 PLP2 PLPP3 PMF1 PMP22 PODXL POLR2B PPBP PPCDC PPFIA4 PPIC PPM1J PPM1L PPP1R14A PPP1R14B PRAM1 PRC1 PRDX1 PRELP PREX2 PRKAR2B PROCR PRSS23 PTK2 PTPN22 PTPRF PTPRJ PTPRM PTPRO PTTG1 PTTG1IP PXDN PYHIN1 RAB44 RAB7B RABGAP1 RACGAP1 RAMP2 RASIP1 RBP7 RCC2 RDH12 RETREG1 RGS18 RGS4 RHOJ RHOV RIPK1 RIPK2 RNASE4 RND1 ROBO4 RTN4RL2 RTP4 RUFY1 RUNX3 S100A8 S100A9 S1PR3 SAMD10 SAMHD1 SCIMP SDC4 SELL SELPLG SEMA3F SEMA4A SEMA4D SEMA6A SEMA6D SEMA7A SERF1A SERPINH1 SHKBP1 SLA SLAMF7 SLAMF9 SLC12A2 SLC13A3 SLC2A3 SLC2A4 SLC2A6 SLC38A2 SLC7A7 SLCO2A1 SLIT3 SORBS1 SORBS2 SOX13 SOX17 SOX18 SOX7 SPARC SPC24 SPRY4 SRXN1 ST8SIA4 STARD5 STING1 STMN1 STXBP1 SULF1 SULF2 SUSD6 SYNJ2 TACC3 TAGAP TAGLN TANC1 TARM1 TBX2 TEK TFPI2 TFRC TGFBI THBS2 TINAGL1 TK1 TLR7 TM4SF1 TMEM132A TMEM140 TMEM147 TMEM47 TMEM9 TMPO TNFRSF21 TNFSF12 TNNI2 TNS1 TOB1 TOMM40L TOP2A TOR2A TPX2 TRAK2 TRARG1 TRPM4 TRPV2 TSPAN12 TSPAN18 TSPAN7 TSPAN9 TUBA1A TUBA1C TUBA4A TUBB2A TUBB4A TUBB4B TXNDC16 TXNRD1 UBA7 UBD UNC13D UROS USP18 USP2 VASN VCAN VCL VSTM4 VWA1 WDR7 WWTR1 XAF1 YES1 ZBTB32 ZCCHC24 ZCWPW1 ZMYND15 ZMYND8 ZNF423

Column: mct-23-0303_supplementary_table_s4_suppst4.xlsx-DEGs_by_clusters-Unnamed_4
Caption: Genes differentially expressed in CD45+ leukocytes  Click here for additional data file
Genes (58): ANKRD2 ANTXR2 AREG ARG2 AURKA AXL CADM1 CCL2 CCL24 CCL7 CD177 CD24 CD300LD CD81 CENPB CLEC10A COQ8A CPQ CSF2RB CSF3 CTSL DMKN DUSP14 ELN ETS2 F10 FAM20A FAT1 GAS6 GDA HBEGF HDC LCN2 LRG1 LTBP1 LTC4S MARCKSL1 MMP9 MRC1 NFIB NPL OASL PF4 PGAP6 PTGS2 RSAD2 SERPINB2 SFN SGMS2 SLC9A9 STEAP4 SYT15 TGM2 THBS1 TIMP1 TMEM86A TNFAIP2 VCAN

Column: mct-23-0303_supplementary_table_s4_suppst4.xlsx-DEGs_by_clusters-Unnamed_5
Caption: Genes differentially expressed in CD45+ leukocytes  Click here for additional data file
Genes (26): CCND2 CDK5R1 COL16A1 COL1A1 CTHRC1 ESYT3 FGFR1 FGL2 FMNL1 FOSB GBP4 IGF2BP1 IRX5 LUC7L2 MYO1D NDST1 NOTUM OAF PADI4 PLBD1 PLXND1 PTGFRN PTPRS S100A4 TBKBP1 TTYH3

Column: mct-23-0303_supplementary_table_s3_suppst3.xlsx-Veh_vs_JQ1_828-id
Caption: Genes differentially expressed in CD45- tumor-enriched cells  Click here for additional data file
Genes (767): ABCA5 ABCB6 ABCB9 ABCD3 ABCG1 ABHD15 ABHD3 ABL2 ABLIM1 ABTB2 ABTB3 ACP5 ACSBG1 ACSL1 ADAMTSL5 ADARB1 ADGRA2 ADGRD1 ADH7 AHCYL2 AHI1 AIG1 AKAP11 ALDH1L1 ALDH1L2 ALDH4A1 ALDOC ALG9 ALS2 AMPD3 ANGEL1 ANGPT1 ANGPT4 ANKRD28 ANKRD33B ANXA7 ANXA8 AOX1 AP1S2 APEX1 APOD AQP1 AQP5 ARG1 ARHGAP18 ARHGAP22 ARHGAP27 ARHGAP29 ARHGEF11 ARHGEF17 ARHGEF28 ARL11 ARL6IP6 ARSJ ASPN ASS1 ATAD2 ATG4D ATMIN ATP11B ATP13A2 ATP6V0D2 ATP7A ATRN AVL9 AZIN2 B3GNT9 B4GALNT1 B4GALT4 BAHD1 BBC3 BCAT2 BCL2L11 BCL3 BDKRB1 BICDL2 BIRC3 BIRC6 BLTP3A BOC BPGM BRCA1 BRD2 BRD9 BRINP3 BTBD19 C1D C1QTNF3 C2CD2L C5AR1 CABLES1 CACHD1 CAMSAP2 CAPN7 CARHSP1 CASC3 CASP12 CASTOR1 CASTOR2 CAV1 CAV2 CAVIN2 CAVIN3 CCDC134 CCL3 CCN5 CCNB2 CCND1 CCNE2 CCNYL1 CCR2 CD109 CD79A CD83 CDA CDAN1 CDC42EP5 CDH17 CDH24 CDON CEP131 CEP78 CFH CHCHD7 CHMP6 CIB2 CIRBP CLCF1 CLCN2 CLIC1 CLIP4 CLK2 CLN3 CLPP CNKSR1 CNNM4 COL10A1 COL4A1 COL4A2 COL4A5 COL5A2 COL5A3 COL6A3 COL8A1 COMT COQ9 CORO6 CPD CPNE1 CPT1A CRACR2B CRYAA CRYAB CSF3 CSNK2A1 CSPP1 CSRNP2 CST3 CST6 CTHRC1 CTR9 CTSK CWC27 CXCL1 CXCL16 CXCL5 CXCR6 CYB5A CYP46A1 DBNDD2 DCBLD2 DCN DDHD1 DDHD2 DDX5 DENND2D DENND6A DEPDC7 DHRS9 DHX34 DHX9 DIP2B DMAP1 DMP1 DMPK DNAJC22 DNMT3L DOK1 DOP1B DPAGT1 DSP DUS3L DUSP10 DUSP18 DUSP4 DYNAP DYNC2I1 DYNLL2 ECD ECH1 ECM1 ECSCR EDEM3 EDN1 EDNRA EEIG1 EFNA1 EFNB2 EGLN3 EMP2 ENPP2 ENPP3 ENTPD1 ENTPD5 EP400 EPAS1 EPS8 EPSTI1 ERICH2 ERN1 ESR1 ESRP2 ETNK1 EVA1A EVA1B EXOC3L4 EXOC8 EXOG F11R F3 FAH FAM110A FAM110C FAM171A1 FAM171B FAM180A FAM20A FAM20C FANCA FANCM FARP2 FAS FBN1 FBXO32 FBXO45 FBXO6 FBXO9 FCGRT FDFT1 FDPS FGD3 FGFBP1 FGFR3 FHL2 FLOT1 FMN1 FNDC1 FNDC4 FOXS1 FRMD4B FST FSTL1 FUS FYB1 FZD7 GAA GABARAPL1 GALNT3 GAR1 GCAT GDA GDPD5 GEM GFPT2 GGA3 GGT7 GIGYF2 GJB3 GJB5 GLCCI1 GLCE GLI1 GLIPR1 GNA11 GNB4 GNG11 GPER1 GPNMB GPR137B GPR155 GPR39 GPR84 GPX8 GRB14 GSDMD GSTA4 GSTM1 GSTM5 GSTT1 GTF2A1 GTF3C1 GTF3C6 H1-0 H1-2 H2AC16 H2AC25 H2AX H3-3B HABP4 HAS2 HCN2 HDAC6 HEATR5B HEBP2 HELZ HERC1 HERC2 HEXIM1 HHIP HOMER1 HPS3 HPS5 HS6ST1 HSD17B8 HSDL2 HSPA2 HSPB1 HSPB2 HSPB8 ICE1 ICMT IER2 IFI27 IFI44 IFIT3 IL12RB1 IL15RA IL18RAP IL1A IL1B IL1RN IL33 IL33R INHBA INMT INPP4A INSC INTS7 IRAK1BP1 IREB2 IRF8 IRX3 ISG20 ISLR ITGB4 ITGB8 ITGBL1 ITPKA ITPKC ITSN1 JAK3 KANK3 KAZALD1 KCNH1 KCNN1 KCNN4 KCTD12 KIDINS220 KIF21A KLF11 KLF13 KLF7 KLF9 KLHDC8A KLHL12 KLHL2 KLHL27 KMT2C KMT5B KRT14 KRT16 KRT18 KRT80 LACTB LAD1 LAMA4 LAMC2 LARP1B LBP LCORL LDLRAD3 LFNG LGALS3 LGALS7 LIF LMNB2 LMTK2 LOXL2 LPAR1 LRCH3 LRRC8A LRRN3 LSM14B LSMEM1 LSP1 LY6S LYPD1 LZTS3 MAFB MAGI3 MAN1A2 MAN1C1 MAP3K6 MAP6 MCRS1 MEGF10 METTL24 MGP MIA2 MICAL1 MICAL2 MIER3 MINDY4 MKNK1 MKNK2 MLKL MMP13 MMP19 MMP9 MNAT1 MOSPD1 MPHOSPH9 MPP7 MPZL2 MRC2 MRPL27 MTMR11 MTMR7 MUS81 MUSTN1 MYL9 MYO6 N4BP3 NBL1 NCMAP NCOA1 NCOA5 NES NFKBIB NGEF NGLY1 NHERF1 NHLRC2 NICN1 NID1 NIPAL1 NMI NOA1 NOL3 NOS2 NOTUM NR1D1 NREP NRIP2 NRROS NT5E NTHL1 NTN4 NUAK1 OAF OCEL1 OCIAD2 OGFRL1 OGN OLFML2A OLFML2B OLFML3 OMD OPLAH ORAI1 ORAI2 ORMDL3 OSCP1 OSTM1 P4HA3 PAF1 PAIP2B PAK6 PAPOLG PAPSS2 PAQR7 PARM1 PCBP4 PCOLCE PCSK9 PCTP PCYOX1 PDGFC PDGFRA PDK4 PDS5A PDXP PECAM1 PER2 PHACTR1 PHF19 PHTF2 PI15 PI4KA PICK1 PIK3C2A PIK3R1 PIK3R3 PIR PIWIL4 PKP3 PLA2G7 PLAU PLAUR PLEK PLIN2 PLOD2 PLPP5 PLSCR2 PLVAP PLXNA3 PODNL1 POLE POLG2 POLR1B POLR2A PPIP5K1 PPL PPM1L PPP1R37 PPP2R2D PRDM1 PRDM2 PREX1 PRKG2 PRMT9 PROCR PRRC2A PRRX1 PRRX2 PSEN2 PSENEN PSRC1 PSTPIP1 PTGS1 PTHLH PTPRJ RAB11FIP1 RAB11FIP3 RAB20 RAB23 RAB32 RAB3IP RABGAP1 RAC3 RANBP10 RAPGEF6 RB1CC1 RBBP5 RCBTB2 RCN3 RELT RERE RERG RETREG3 RGS3 RHBDL2 RHOBTB2 RHOJ RHOU RIC1 RMND5A RND1 RNF111 RNH1 RRAD RRM2B RSAD1 RSRP1 RUSC2 S100A16 SAP130 SAXO6 SBF1 SCAF4 SCD SCMH1 SCRIB SCRN1 SDE2 SEC16A SEC16B SEMA3A SERINC5 SERPINB2 SERPINB9 SERPINF1 SESN2 SFN SGCE SH3RF1 SHKBP1 SHROOM3 SIGIRR SIPA1L2 SIRAL1 SIRPA SLBP SLC12A1 SLC16A4 SLC25A25 SLC25A42 SLC25A48 SLC27A1 SLC38A12 SLC39A10 SLC43A2 SLC45A4 SLC6A2 SLC7A6OS SLC7A7 SLC9B2 SLF2 SLPI SLX4 SMARCA2 SMARCD3 SMG1 SMPDL3B SMYD5 SNRK SORBS3 SOX13 SPON2 SPRY1 SPTAN1 SQSTM1 SRD5A1 SRGAP2 SSC5D SSH2 ST6GAL1 ST7 STARD5 STEAP3 STING1 STRA6 STRIP2 STX11 SYNC SYNJ1 SYT8 SYTL1 TAF2 TAF3 TANGO2 TAOK2 TAOK3 TAPBPL TARS3 TBC1D24 TBC1D7 TBC1D8 TCF4 TCF7 TERF2IP TESK2 TEX2 TGFB1I1 TGFB2 THAP4 THEMIS2 THSD7A TIMP3 TIPE2 TK1 TM4SF1 TMEM106A TMEM119 TMEM176A TMEM176B TMEM18 TMEM200B TMEM260 TMEM37 TMEM50B TMEM64 TMEM79 TMEM9 TMPRSS11F TMTC3 TNC TNFAIP3 TNFRSF11B TNIP3 TNN TNNT2 TNRC6C TOM1L2 TONSL TPD52L1 TRA2A TRAF1 TRIM16 TRIM36 TRIM47 TRIM62 TRIP6 TRPV2 TRRAP TSPAN11 TSPAN8 TSPOAP1 TTLL11 TTLL3 TTPAL TTYH2 TTYH3 TUBB2B TULP2 TXNDC15 TXNIP UBA7 UBALD1 UBE2C ULK1 UNC13A UNC13D UPP1 UROS USP18 USP2 USP38 USP43 USP9X VASH2 VCAM1 VDR VEGFC VEGFD VGLL3 VILL WASF1 WDFY1 WEE1 WFS1 WNK4 WNT10A WNT10B WNT11 WNT6 WNT9A XPR1 YOD1 ZBTB38 ZDHHC1 ZEB2 ZFYVE16 ZMYND8 ZSWIM1 ZSWIM6 ZSWIM8
